Paper: PMC3527578
Source: Rummagene, which extracts columns of genes from supplementary tables. Genes are given as human symbols even where the study used another organism, and not in the table's order.

Column: pone.0052692.s001.xlsx-Sheet2-P5-Adh_Significant-1st_Gene_name
Caption: **Table S1**  Total list of proteins identified using the MaxQuant method. List of 3542 proteins identified and analysed for differential expression of proteins amongst the three groups via ANOVA and t-test from adherent cells to P2 spheres to P5 spheres. Intensity of counts is shown for the three biological replicates within each group. ANOVA and t-test p values are as indicated.(XLSX)  Click here for additional data file
Genes (616): AAAS, ABHD14B, ACADSB, ACAT2, ACLY, ACO1, ACO2, ACOT1, ACP1, ACTR1A, ACTR1B, ADARB1, ADIRF, ADNP, AFF4, AFG3L2, AGK, AHCTF1, AK3, AKAP8L, AKR1A1, AKT1, ALAD, ALDH1B1, ALYREF, ANAPC1, ANAPC5, ANXA5, ANXA7, AP3B1, ARC, ARF1, ARFIP1, ARHGEF7, ARSA, ASL, ATAD1, ATAD2, ATIC, ATL3, ATOX1, ATP1B1, ATP2A3, ATP5ME, ATP5PB, B2M, BACC1, BAG6, BCAS1, BCL9L, BLMH, BMS1, BOD1, BOLA2, BPNT1, BRAT1, BRD3, BUB3, BYSL, CAD, CAPG, CAPN1, CAPNS1, CAPZB, CARD19, CARS2, CASP14, CAT, CC2D1A, CCDC86, CD276, CD47, CD55, CDK5RAP3, CEACAM6, CELF1, CELSR2, CHAMP1, CHD3, CHD4, CHMP4B, CISD1, CKB, CKMT1B, CLIC1, CLIC3, CLIC4, CLP1, CNN2, CNPY3, COASY, COMT, COPA, COPB2, COPE, COPG1, COPS7A, COQ5, CORO1B, CORO7, CPNE3, CPSF1, CPSF3, CPSF6, CRABP1, CRABP2, CRADD, CRIP2, CSTF2, CSTF3, CTNNA1, CTNNBL1, CTNND1, CUTA, CYCS, DAG1, DAP3, DARS2, DAZAP1, DCLK1, DCTN1, DCTN2, DDT, DDX18, DDX21, DDX23, DDX41, DDX42, DDX46, DDX54, DEK, DHODH, DHTKD1, DHX15, DHX8, DHX9, DKC1, DNAAF5, DNAJA3, DNM2, DNPEP, DPP7, DPYSL2, DTYMK, DUSP3, EBNA1BP2, EDC3, EEF1A1, EEF1A2, EEF1D, EEF2, EFTUD2, EIF3A, EIF3G, EIF4A3, ELAC2, ELAVL1, ELF1, ELOC, EMC3, EMD, EMSY, ENO1, ENO2, ENSA, EPHA4, EPS8L2, ERBB2, ERO1A, ESYT1, EVPL, EXOC5, EXOSC6, EZR, FAM114A2, FAS, FASTKD4, FBL, FBXO7, FDPS, FERMT2, FGD3, FIS1, FKBP10, FKBP2, FKBP5, FLNA, FLYWCH2, FOXK1, FTSJ3, FUBP1, FUBP3, FUCA2, FUS, FUT8, GALE, GALK1, GALNS, GAMT, GATAD2A, GBF1, GCHFR, GDAP1, GDF15, GDI1, GDPD3, GEMIN4, GFM2, GFRA1, GFUS, GGCT, GLA, GMPPA, GMPPB, GNA13, GNAQ, GNS, GOLPH3, GOLPH3L, GOT1, GPI, GREB1, GRHL2, GSTT1, GTF3C1, H1-0, H1-10, H1-4, H2BC12, HACD3, HACL2, HCFC1, HEATR1, HEBP2, HK1, HK2, HMGB3, HMX3, HNRNPA0, HNRNPA1, HNRNPA2B1, HNRNPA3, HNRNPAB, HNRNPC, HNRNPD, HNRNPF, HNRNPH1, HNRNPH2, HNRNPH3, HNRNPK, HNRNPL, HNRNPM, HNRNPU, HNRNPUL1, HNRNPUL2, HPDL, HSP90AB1, HSPA9, HSPE1, IDH1, IDI1, IGF1R, IGFBP3, IGFBP5, IK, ILF2, ILF3, INF2, INTS10, INTS14, INTS5, IREB2, IRF2BPL, IRF3, IRS1, ISG15, ITGA2, ITGB4, KHDC4, KHDRBS1, KHSRP, KIF5B, KMT2A, KPNB1, KRT18, KTI12, KYNU, LACTB, LAMP2, LCMT1, LDAH, LDHA, LETM1, LGALS3, LIMA1, LLPH, LMNA, LMO7, LPCAT1, LPIN3, LRBA, LRP1, LRPAP1, LRPPRC, LRWD1, LSM4, LSS, LXN, MAN1A2, MAN2B1, MAP2K1, MAPK3, MATR3, MB, MCL1, MCM3AP, MCMBP, MEAK7, MGST1, MICU2, MLPH, MPI, MPST, MRE11, MRPL15, MRPL23, MRPL44, MRPL47, MRPL48, MRPL50, MRPL52, MRPS22, MRPS23, MRPS31, MRPS35, MRTO4, MSH2, MSI2, MTG1, MTHFD2, MTR, MUC1, MVD, MVK, MYBBP1A, MYO1B, MYO1C, MYOF, NAGK, NAGLU, NAMPT, NARS2, NDRG1, NDRG3, NDUFA10, NDUFS1, NDUFV2, NFKB2, NFS1, NIBAN2, NIPSNAP2, NLN, NMD3, NMNAT1, NMT1, NOC2L, NONO, NOP56, NOP58, NOP9, NPC2, NPM1, NSDHL, NSFL1C, NSUN2, NTPCR, NUCB2, NUCLEOLIN, NUDT2, NUDT21, NUMA1, NUP153, NXF1, OAS3, OAT, OTUB1, P4HA1, P4HA2, P4HB, P4HTM, PABPN1, PACSIN2, PAICS, PAPSS2, PARP1, PAXX, PCBD2, PCBP1, PCK2, PCMT1, PDCD2L, PDF, PDXK, PDZK1, PFKL, PFKP, PGAM5, PGD, PGK1, PGLS, PGP, PHIP, PHPT1, PIP4K2C, PKM, PKP3, PLBD2, PLIN2, PLOD1, PLOD2, PLOD3, PMPCB, PNPT1, POGLUT3, POMT1, POP4, PPIA, PPIF, PPP4R3A, PRDX1, PRDX2, PRDX4, PRDX5, PRKACA, PRKDC, PRPF3, PRPF31, PRPF40A, PRPF6, PRPF8, PSMA3, PSME1, PSPC1, PTGES2, PTRHD1, PYGB, PYROXD2, QPRT, QSOX1, RAB10, RAB18, RAE1, RALA, RAMAC, RBM10, RBM12B, RBM14, RBM25, RBM28, RBM4, RBMX, RBPMS, RCC1, RIOX1, RNASET2, RNF34, RPF2, RPL7L1, RPN1, RPRD2, RPS11, RPS17, RPS6KA1, RRM1, RRM2, RRP1, RRP12, RSBN1L, RTKN, RTN4IP1, RUVBL1, RUVBL2, S100A11, S100A14, S100A4, SACK1B, SAR1B, SART1, SCCPDH, SCD, SCFD1, SCRIB, SDF2, SEC23B, SEC24A, SEH1L, SERPINB1, SERPINB6, SF1, SF3A1, SF3A3, SF3B1, SF3B2, SFXN1, SGTA, SH3BGRL, SH3GL1, SHMT1, SHMT2, SIN3A, SLC12A2, SLC25A15, SLC3A2, SLIRP, SMARCA5, SMARCB1, SMU1, SNRNP200, SNRNP40, SNRNP70, SNRPA1, SNW1, SPAG9, SPAST, SPTBN1, SRP72, SRRM2, SRRT, SRSF3, SRSF6, SRSF7, SSB, STAG2, STAMBP, STARD10, STAT1, STAT3, STOML2, STUB1, STXBP3, SUCLG2, SUGP1, SYAP1, TAF15, TARS1, TARS2, TATDN1, TBCA, TCOF1, TDRKH, TES, TFF3, TFRC, THEM6, THOC2, THOC5, THRAP3, THUMPD3, TIAL1, TIMP1, TJP1, TKFC, TNPO1, TOP1, TOR1AIP1, TP53BP1, TPI1, TPR, TRA2B, TRADD, TRAP1, TRMT5, TRNT1, TSLIG3A, TSLIG3B, TSNAX, TST, TUFM, U2AF2, UBA1, UBE2K, UBE2M, UBE2V1, UBR5, UBTF, UFD1, UGP2, UPK2, USP39, USP5, USP7, UTP14A, VAT1, VCL, VCP, VPS16, VPS28, VPS29, VRK1, VWA8, WDR1, WDR33, WDR44, XIAP, XPO1, XRCC6, XRN2, YBX3, YLPM1, YWHAE, YWHAG, ZC3H4, ZFR, ZFYVE19, ZNF326, ZNF638

Column: pone.0052692.s001.xlsx-Sheet3-P2-Adh_Significant-1st_gene-name
Genes (390): ABHD14B, ACLY, ACO1, ACP2, ACTL6A, ACTN4, ACTR1A, ACTR1B, ADAR, AFG3L2, ALAD, ALG2, ANAPC5, ANXA5, AP1M2, ARC, ARHGEF7, ARMC6, ARSA, ATG5, ATIC, ATP2A3, ATP5F1C, ATP5ME, BAG6, BAIAP2, BMS1, BPNT1, BRD3, BRIX1, BYSL, CA5B, CAPG, CAPZB, CARM1, CARS2, CASP14, CC2D1A, CD47, CDV3, CKB, CLIC1, CLPX, CNN2, COMMD1, COMT, COPS3, COQ5, CORO1B, CPSF1, CPSF3, CRABP1, CRADD, CRIP2, CST3, CST6, CTNNA1, CTSD, CYB5R1, DAG1, DAP3, DAZAP1, DCLK1, DCP1A, DCTN2, DCXR, DDT, DDX18, DDX21, DDX23, DDX46, DEK, DHCR24, DHODH, DHRS2, DKC1, DNAAF5, DNM2, DNTTIP1, DUSP3, EBNA1BP2, EEF1A2, EEF1D, EEF2, EFTUD2, EHD4, EIF2A, EIF3G, ELAVL1, ENO1, ENO2, ERO1A, ESRP1, EVPL, EXOSC6, EZR, F11R, FABP5, FAM114A2, FAS, FASTKD4, FBL, FBXO2, FERMT2, FIS1, FKBP10, FKBP2, FKBP5, FLNA, FLOT1, FOXK1, FTL, FTSJ3, FUBP1, FUBP3, GALK1, GAMT, GCHFR, GDAP1, GDI1, GFM2, GFRA1, GGCT, GMPPA, GMPPB, GNA13, GNAQ, GNL3, GNS, GOT1, GPI, GPX4, GREB1, GRHL2, GRIPAP1, GSTT1, GTF3C1, H1-10, H2AC18, HACD3, HACL2, HDHD5, HK1, HNRNPA0, HNRNPA1, HNRNPA2B1, HNRNPA3, HNRNPAB, HNRNPC, HNRNPD, HNRNPF, HNRNPH1, HNRNPH2, HNRNPL, HNRNPM, HNRNPU, HNRNPUL1, HNRNPUL2, HPDL, HPRT1, HSP90AB1, IDH1, IGF1R, IGFBP5, ILF3, INTS10, INTS5, IREB2, IRF3, IRS1, ISG15, ISG20, ITGA2, KHDC4, KHSRP, KIF5B, KYNU, LAMP2, LDAH, LDHA, LETM1, LGALS3, LMNA, LONP1, LPCAT1, LPIN3, LRP1, LRPAP1, LRPPRC, LRRC57, LRWD1, LSS, LXN, MACROH2A1, MAN2B1, MAP2K1, MATR3, MCL1, MEAK7, MGST1, MPI, MRPL24, MRPL40, MRPL44, MRPL48, MRPS22, MRPS31, MSI2, MTFP1, MTG1, MTR, MUC1, MVD, MVK, MYBBP1A, MYH10, MYO1B, MYOF, NACC1, NAGK, NDRG1, NDRG3, NDUFS2, NDUFS3, NELFB, NELFE, NLN, NMNAT1, NMT1, NOL6, NONO, NOP10, NOP56, NOP58, NPAS2, NPC2, NSFL1C, NSUN2, NUDT10, NUP205, NUP43, NUP54, OAS3, OPA3, P4HA1, P4HA2, PABPN1, PACSIN2, PAICS, PALM3, PARP1, PCBD2, PCK2, PDCD2L, PDZK1, PES1, PEX14, PFKL, PFKP, PGK1, PGP, PGPEP1, PHIP, PHPT1, PIP4K2C, PKM, PKP3, PLEC, PLEKHF2, PLOD1, PNPT1, POGLUT3, POLD2, POLR2A, PPIF, PRDX2, PRDX4, PRKDC, PRPF19, PRPF3, PRPF31, PRPF6, PRPF8, PSME1, PTGES2, PUM3, PYGB, PYROXD2, QPRT, QSOX1, RAB18, RABL6, RAE1, RALA, RAP2C, RBM10, RBM12B, RBM14, RBM25, RBM4B, RBMX, RCC1, RNF34, RPF2, RPL24, RPP25, RPS9, RRM2, RRP1, RRP12, RSBN1, RTKN, RUVBL1, RUVBL2, S100A13, SACK1H, SAR1B, SART1, SCFD1, SCRIB, SEC24A, SERPINB6, SF3A1, SF3B1, SHMT1, SLC12A2, SLC25A15, SLC3A2, SNRNP200, SNRNP70, SNW1, SPDEF, SPINT1, SPINT2, SPTBN1, SRRM2, SRRT, SRSF3, STAG2, STAMBP, STAT1, STAT3, STRBP, STUB1, STXBP3, TAF15, TBCA, TBL3, TEPSIN, TFF3, TFRC, THOC2, TIGAR, TIMM17B, TKFC, TLE5, TMEM43, TOP1, TPI1, TPR, TRA2B, TRAP1, TRNT1, TSFM, TSLIG3B, TST, TTC19, U2AF2, UBA2, UBE2D3, UBE2V1, UBR5, UFD1, UFL1, UGDH, UGP2, UPK2, USP39, VAT1, VCP, VPS16, VRK1, WDR33, WDR44, XRCC6, XRN2, YWHAE, ZC3HC1, ZFYVE1, ZFYVE19

Column: pone.0052692.s001.xlsx-Sheet4-P5-P2_Significant-1st_gene_name
Genes (20): BLMH, CEACAM6, CYRIB, EXOSC6, FLNA, HEATR5B, IGFBP3, MREG, OPA3, PLEC, POGLUT3, POLD2, POR, SUGP1, THOC3, TLE5, TOLLIP, WDR33, XPC, ZC3H12A

Column: pone.0052692.s001.xlsx-Sheet5-ANOVA_Significant-1st_Gene_name
Genes (613): ABHD14B, ACADSB, ACAT2, ACLY, ACO1, ACO2, ACOT1, ACP1, ACP2, ACTL6A, ACTN1, ACTN4, ACTR1A, ACTR1B, ADAR, ADARB1, ADIRF, ADNP, AFG3L2, AGL, AIP, AK1, AK3, AKT1, ALAD, ALDH1B1, ALG2, ALYREF, ANAPC5, ANXA1, ANXA5, ANXA7, ANXA9, AP1B1, AP1M2, ARC, ARF1, ARFGAP2, ARHGDIA, ARHGEF16, ARHGEF7, ARSA, ASL, ATIC, ATL3, ATOX1, ATP2A3, ATP5ME, B2M, BACC1, BAG6, BAZ1A, BCAS1, BCAT2, BLMH, BMS1, BOLA2, BPNT1, BRD3, BUB3, BYSL, BZW1, CA2, CAB39L, CACYBP, CAD, CAPG, CAPN1, CAPN2, CAPNS1, CAPZB, CARD19, CARHSP1, CARS2, CASP14, CAT, CBR1, CC2D1A, CD47, CDH1, CDV3, CEACAM6, CERS2, CHAMP1, CHD4, CHERP, CHID1, CHMP4B, CHTF18, CISD1, CKB, CKMT1B, CLIC1, CLIC3, CLPX, CNN2, CNPY3, COA7, COMT, COPA, COPB2, COPE, COPS6, COQ5, CORO1B, CPNE3, CPSF1, CPSF3, CPSF6, CRABP1, CRABP2, CRADD, CRIP2, CST6, CSTF3, CTBP2, CTNNA1, CTNNBL1, CTNND1, CTSD, CYB5R1, CYCS, CYRIB, DAG1, DAP3, DARS1, DARS2, DAZAP1, DCLK1, DCTN1, DCTN2, DCXR, DDT, DDX18, DDX21, DDX23, DDX42, DDX46, DDX54, DECR2, DEK, DHODH, DHPS, DHRS2, DHTKD1, DHX15, DHX9, DKC1, DNAAF5, DNM2, DPP7, DPYSL2, DSP, DUSP3, EBNA1BP2, EEF1A1, EEF1A2, EEF1D, EEF2, EFTUD2, EHD4, EIF2AK2, EIF3A, EIF3G, EIF4A3, ELAC2, ELAVL1, ELF1, ELOC, EMD, EMSY, ENO1, ENO2, ENSA, EPHA4, EPS8L2, ERO1A, ESRP1, EVPL, EXOSC6, EZR, FADD, FAM114A2, FAS, FASTKD4, FBL, FDPS, FERMT2, FGD3, FIS1, FKBP10, FKBP2, FKBP5, FLNA, FLYWCH2, FOXK1, FTSJ3, FUBP1, FUBP3, FUS, FUT8, GALE, GALK1, GAMT, GATAD2A, GBA1, GBF1, GCHFR, GDAP1, GDI1, GDPD3, GEMIN4, GFM2, GFRA1, GFUS, GGCT, GMPPA, GMPPB, GNA13, GNAI2, GNAQ, GNAS, GNPNAT1, GNS, GOLPH3, GOLPH3L, GOT1, GPD1L, GPI, GPX4, GREB1, GRHL2, GRIPAP1, GSTT1, GTF3C1, GTPBP4, GUK1, H1-10, H1-5, H2BC11, H2BC12, H3-3A, HACD3, HACL2, HCFC1, HDHD5, HEATR1, HEBP2, HK1, HMGB3, HMX3, HNRNPA0, HNRNPA1, HNRNPA2B1, HNRNPA3, HNRNPAB, HNRNPC, HNRNPD, HNRNPDL, HNRNPF, HNRNPH1, HNRNPH2, HNRNPH3, HNRNPK, HNRNPL, HNRNPM, HNRNPU, HNRNPUL1, HNRNPUL2, HPDL, HPRT1, HSP90AB1, HSPA9, IDH1, IDI1, IGF1R, IGFBP3, IGFBP5, ILF2, ILF3, INF2, INPP4B, INTS10, INTS14, INTS5, IREB2, IRF2BPL, IRF3, IRS1, ISG15, ITGA2, ITGB1, ITGB4, KHDC4, KHSRP, KIF5B, KMT2A, KRT18, KYNU, L2HGDH, LACTB, LAMP2, LCMT1, LDAH, LDHA, LETM1, LGALS1, LGALS3, LIMA1, LLGL2, LLPH, LMNA, LONP1, LPCAT1, LPIN3, LRBA, LRP1, LRPAP1, LRPPRC, LRWD1, LSS, LXN, MACROH2A1, MAN2B1, MAP2K1, MAPK3, MATR3, MCL1, MEAK7, MGST1, MLPH, MPI, MPST, MRPL15, MRPL24, MRPL44, MRPL48, MRPS22, MRPS23, MRPS31, MRTO4, MSH2, MSI2, MSRB2, MTG1, MTHFD2, MTR, MUC1, MVD, MVK, MYBBP1A, MYO1B, MYOF, NAGK, NAGLU, NAMPT, NAPG, NARS2, NDRG1, NDRG3, NDUFA6, NDUFS1, NDUFS2, NDUFS3, NDUFV2, NELFE, NFS1, NIBAN2, NLN, NMNAT1, NMT1, NONO, NOP56, NOP58, NPAS2, NPC2, NPM1, NQO1, NSDHL, NSFL1C, NSUN2, NUCB2, NUDT10, NUDT2, NUDT5, NUMA1, NUP153, NUP43, NUP54, OAS3, OAT, OLA1, OPA3, OTUB1, P4HA1, P4HA2, P4HB, P4HTM, PABPN1, PACSIN2, PAICS, PAPSS2, PARP1, PCBD2, PCBP1, PCK2, PDCD2L, PDXK, PDZK1, PFKL, PFKP, PGAM5, PGK1, PGLS, PGP, PGPEP1, PHB1, PHIP, PHPT1, PIP4K2C, PIR, PKM, PKP3, PLEC, PLEKHF2, PLIN3, PLOD1, PLOD2, PLOD3, PLRG1, PMPCB, PNPT1, POGLUT3, POLD2, POLE3, POLR2A, POR, PPIF, PPP1R13L, PPP4R3A, PRDX1, PRDX2, PRDX4, PRKDC, PRPF19, PRPF3, PRPF31, PRPF40A, PRPF6, PRPF8, PSME1, PSME2, PSPC1, PTGES2, PTPRK, PYGB, PYROXD2, QPRT, QSOX1, RAB18, RAD23A, RAE1, RALA, RBM10, RBM12B, RBM14, RBM25, RBM4, RBMX, RBPMS, RCC1, RNASET2, RNF34, RPF2, RPL24, RPP25, RPRD2, RPS11, RPS17, RPS6KA1, RPS9, RRM1, RRM2, RRP1, RRP12, RTKN, RUVBL1, RUVBL2, S100A11, S100A13, S100A14, SACK1B, SACK1H, SAR1B, SART1, SCCPDH, SCFD1, SCRIB, SDF2, SDHAF2, SEC23B, SEC24A, SERPINB1, SERPINB6, SF1, SF3A1, SF3A3, SF3B1, SF3B2, SFXN1, SGTA, SH3BGRL, SH3GL1, SHMT1, SHMT2, SHTN1, SIAE, SIN3A, SLC12A2, SLC25A15, SLC25A3, SLC3A2, SLIRP, SMARCA5, SMC1A, SMU1, SNRNP200, SNRNP40, SNRNP70, SNW1, SPAG9, SPTBN1, SRP72, SRRM2, SRRT, SRSF3, SRSF6, SSB, STAG2, STAMBP, STARD10, STAT1, STAT3, STAU1, STOML2, STUB1, STXBP3, SUCLG2, SUGP1, SYAP1, TAF15, TARDBP, TARS1, TBCA, TBL3, TDRKH, TFF3, TFRC, THOC2, THRAP3, TIAL1, TIGAR, TJP1, TKFC, TLE5, TOP1, TOR1AIP1, TPI1, TPR, TRA2B, TRAP1, TRNT1, TSLIG3B, TSNAX, TST, TUFM, TXNDC17, U2AF2, UBA2, UBE2K, UBE2M, UBE2V1, UBR5, UBTF, UFD1, UGDH, UGP2, UPK2, USP39, USP5, USP7, UTP14A, VAT1, VCL, VCP, VPS16, VPS28, VPS29, VRK1, WDR1, WDR33, WDR44, XPNPEP1, XRCC6, XRN2, YARS1, YBX3, YLPM1, YWHAE, YWHAG, ZC3H4, ZFR, ZFYVE19
